Source: Rummagene, which extracts columns of genes from supplementary tables. Genes are given as human symbols even where the study used another organism, and not in the table's order.

Genes (89): ABL1, ACSL5, ADTRP, AKR1C1, ALKBH4, ANKRD1, ANKRD2, APOL1, ARAP1, ARHGEF10, AXIN1, BST2, CCL7, CCN2, CD226, CD36, CD74, CEBPA, CFI, CLDN18, CNTNAP2, CRYAB, CTSS, CXCL1, CXCL6, CYBA, CYP1B1, DAAM2, DAPK3, DIAPH3, FLII, FPR2, FZD5, GFAP, GPR183, H4C11, HLA-DMB, HLA-DPA1, HLA-F, HMGB1, HSPD1, IFI16, IFNE, IL1B, IL23A, IL7, KAT5, KRT13, KRT14, LACC1, LGALS9, LIMK1, LOXL2, LY96, MAP2K6, MX1, MYOZ2, NAIP, NEDD9, NREP, OXTR, P2RY6, PCSK9, PDGFRB, PDXP, PECAM1, PF4V1, PGM5, PIEZO1, PIEZO2, PIK3R1, PLSCR1, PTPN6, PTPRC, RESF1, SIRT6, SOX9, SRF, SUPT5H, TAFAZZIN, TBC1D9B, TFRC, TLR3, TLR5, TSC2, TXK, USP50, WASHC1, ZBTB7A
Column: NIHMS2045162-supplement-Supplementary_Table_2.xls-GO_MSC-MEMvsMSC-KSHVMEM_Short-Unnamed_20

Genes (93): ABCB8, AEBP1, AKR1C1, ANGPT1, APOE, ARHGEF18, C1QTNF3, CAMK4, CAP1, CASP1, CCL20, CD47, CEBPA, CFI, CLIC1, CNTNAP2, COXFA4L3, CREBBP, CSF1R, CTSS, CXCL6, CXCL8, CYP1B1, DAPK2, DES, DHRS9, DIAPH1, DPP4, ESR1, FLOT1, FZD5, GPC1, GPR183, H2BC6, H2BC8, HIP1R, HLA-DMA, HLA-F, HMGA1, HMGA2, HMGB1, HMOX1, HSPA1A, IER3, IFI16, IFI30, IFITM1, IFNA1, IL23A, IL7, INPP5K, ITGB8, KRT13, KRT19, KRT80, LACC1, LAMB2, LGALS9, LIMK1, MALT1, MAPK12, MX1, MYO1C, NEB, NPAS4, PARP9, PARVB, PCSK9, PDGFRB, PDXP, PF4V1, PIBF1, PLSCR1, PRKACA, PTPN22, PXN, PYGO2, RANGAP1, RASGRP1, RTP4, S1PR1, SALL4, SEMA6C, SIRT6, SLC29A2, SNTA1, STAB1, STAR, TAFAZZIN, TLR5, TNFAIP6, TNNT1, TTF2
Column: NIHMS2045162-supplement-Supplementary_Table_2.xls-GO_MSC-MEMvsMSC-KSHVMEM_Short-Unnamed_21

Genes (89): ABCA13, ABL1, ADISSP, AKT1, APOE, ARHGEF18, ARRB2, ATP2A1, BAIAP2, BIRC2, BRD9, BST2, CASP1, CCL20, CCL7, CCR7, CD226, CFB, CLEC4A, CORO1C, CRYAB, DDR1, DPP4, EBPL, EPPK1, FLCN, FLII, FLOT1, FOXC2, FZD5, HLA-F, HMGA2, HMOX1, IFI16, IFIH1, IFNA1, IL18R1, IL1B, IL23A, IL7, ITGB3, JAK2, KCTD13, KITLG, KMO, KRT7, KRT8, KRT80, KXD1, LAMA1, LDB3, LGALS9, LGR4, LY96, MALT1, MAP2K6, MCOLN2, MICA, MSMO1, MX1, NAA60, NAIP, NEB, NMI, NOTCH1, NPAS4, NPR3, P2RX7, PARP9, PHPT1, PIBF1, PIH1D1, PITX1, PTGDR, PTPN22, PTPRC, PXDN, RAC2, RAET1G, RGS4, SEMA7A, SMARCD1, TBX6, TLR1, TLR3, TMSB10, VCAM1, WDR1, ZBTB1
Column: NIHMS2045162-supplement-Supplementary_Table_2.xls-GO_MSC-MEMvsMSC-KSHVMEM_Short-Unnamed_22

Genes (90): ACTG1, ADAMTS12, APLN, APOE, ARAP1, ARL8B, B2M, BORCS8, BPI, CASQ1, CCL20, CCN2, CD226, CD46, CD47, CD55, CNTN1, COLEC12, CRACR2A, CSF1R, CSRP1, CTSS, DAG1, DAPK2, EDN1, EP300, ESR1, FAM89B, FLII, GARIN5A, GLMN, H1-2, H2BC6, H4C5, HIF1A, HLA-DPA1, HMG20B, HMGA2, HMOX1, HSPD1, IDI1, IFI16, IFNE, IL1R1, ITGA9, JAK2, KRT14, KRT7, KRT86, LACC1, LAMA5, LGR4, LY96, MAP2K6, MDK, MECP2, MMP11, MSR1, MYH11, NMI, NREP, OCIAD1, P2RX7, PIEZO1, PITX1, PLEKHO1, PPP1R9A, PTPRC, PTPRO, RESF1, SC5D, SEMA6C, SGSM2, SNTA1, SOX11, SPP1, SRF, STAR, STK11, SYNPO2L, TAF6L, TAOK2, TBXA2R, TFRC, TLR3, TLR6, TMEM64, TNFAIP6, WDR1, ZBTB1
Column: NIHMS2045162-supplement-Supplementary_Table_2.xls-GO_MSC-MEMvsMSC-KSHVMEM_Short-Unnamed_23

Genes (88): ABCA1, ABCA2, ACTA1, ADAMTS5, AGTR1, APOE, ARAP1, ARHGEF5, ARRB2, ATP2A1, BMP8B, BST2, CASP1, CCL26, CD226, CD55, CDC50A, CFI, CNTNAP1, CSF1R, CXCL1, CYFIP1, DAB2IP, DES, DMD, ERBIN, ESR1, FPR2, GPR183, GSK3A, H3C1, HIP1R, HLA-DMA, HLA-F, HMGA2, HMGB1, HTT, IFI27, IFIH1, IL1B, IL1R1, IL23A, ILK, ITGA5, KRT14, KRT16, KXD1, LACC1, LDLR, LGALS9, LNPEP, MAP2K6, MASP2, MED19, MINK1, MTHFD1L, MYH11, MYH3, NAA60, NAIP, NOTCH1, OBSL1, OCIAD1, P2RX7, PARP14, PCSK6, PDXP, PECAM1, PLAU, PLSCR1, PRDM6, PTK2B, PTPN22, PTPRC, PTPRO, PXN, RASGRP1, ROR2, SCX, SERPINB9, SLC29A1, SOX11, SPHK1, SPHK2, TLR1, TWF2, XG, ZNHIT1
Column: NIHMS2045162-supplement-Supplementary_Table_2.xls-GO_MSC-MEMvsMSC-KSHVMEM_Short-Unnamed_24

Genes (86): ABL1, ACTG1, ACTN3, ADAMTS12, ADGRA2, ARHGEF10, BAZ2A, BMP2, BORCS8, C9, CALM3, CASP1, CCL26, CCR7, CD226, CD36, CD55, CETP, CIT, CSF1R, CTSS, CXCL1, CXCL8, CYB5R3, CYTH1, DES, DMD, DPP4, DTNBP1, EPPK1, FZD5, GTF3C5, H2BC3, H4C13, H4C5, HFE, HIP1R, HMGB1, HMOX1, HSPA1A, IFNE, IL18R1, IL1B, IL1R1, IL23A, IL6ST, IRAK3, KANK1, KCNK6, LGALS9, LY96, MALT1, MAP3K8, MCOLN2, MYH11, MYO5B, MYOZ1, NAIP, NUMA1, OBSL1, P2RY2, PARP9, PDXP, PF4V1, PLA2G4A, PLEC, PLXNB2, PPP2CA, PTN, PTPN22, PTPN6, PTPRC, SC5D, SIRT6, SOX11, STARD4, SYNPO2L, TLR1, TMSB10, TRIP6, TSLP, TSPAN6, UQCC2, WASF2, XG, ZC3H12A
Column: NIHMS2045162-supplement-Supplementary_Table_2.xls-GO_MSC-MEMvsMSC-KSHVMEM_Short-Unnamed_25

Genes (85): ABCA7, ABL1, ACTG1, AKT2, ALDOA, ARHGEF5, BTN3A2, CASP1, CCL20, CCN2, CCR7, CD226, CD47, CHRNB1, CITED2, CNTNAP1, COL8A1, CSF1, CTSS, CXCL5, CYP1B1, DDX60, DMD, DPF2, EPPK1, FLII, FOXL2, FRMD4A, GDF15, GPR183, GRM6, GSDMC, GTF3C5, H3C1, H4C3, H4C4, HIP1R, HMGB1, IFI44L, IFNGR1, IL18R1, IL1B, IL1R1, IL6ST, JAK2, JCAD, KRT86, LACC1, LGR4, LIPC, LOXL1, MALRD1, MASP2, MX1, MYOZ2, NAIP, NR4A1, P2RX7, PARP14, PDLIM4, PF4V1, PIBF1, PLCB3, PRKCE, PRL, PTPN22, PTPRC, SHLD2, SMARCD3, SPP1, SRC, SSH2, SYNM, TBXA2R, THBD, TLR3, TMSB10, TNFAIP1, TNXB, TSPAN6, UNC93B1, USP53, VDR, WFDC3, ZBTB1
Column: NIHMS2045162-supplement-Supplementary_Table_2.xls-GO_MSC-MEMvsMSC-KSHVMEM_Short-Unnamed_26

Genes (87): ABCA1, ACSL5, ADISSP, ANGPT1, APOBEC3D, ARID1A, ATF4, BIN1, BMP8A, BST2, CACNB1, CAPN10, CASP1, CCL20, CCN2, CD55, CDC50A, CEBPA, CETP, CHAF1B, CHRDL1, CXCL5, DAG1, DDX60, EFEMP2, EFNB2, ERAP2, ESR1, FBF1, FLII, FLNC, FLOT1, GARIN5A, GPR183, GRIK2, H4C12, HSH2D, HSPB1, IFI16, IL18R1, IL1B, IL23A, ITGA9, JAK2, KITLG, KRT16, KRT86, LARGE1, LDLR, LGALS9, LGR4, LY96, MAP2K6, MCOLN2, MICALL2, NCOR2, NEBL, NIBAN2, NME2, OBSL1, P2RX7, PARP3, PIBF1, PLA2G4A, PPP2CA, PRKCE, PRKCH, PTPN22, PTPRC, PTPRO, RAB27A, RAET1G, RASGRP1, SPHK1, SPTBN1, SRF, STAB2, STXBP3, TAFAZZIN, TBC1D2, TMSB10, TNFRSF19, TNNC1, TWF2, UBN1, WASF2, WFDC3
Column: NIHMS2045162-supplement-Supplementary_Table_2.xls-GO_MSC-MEMvsMSC-KSHVMEM_Short-Unnamed_27

Genes (86): AKR1C3, ANKRD1, ARL2, BAIAP2, BST2, CALM3, CAMK2A, CAPN3, CASP1, CBARP, CCN1, CD226, CD55, CD59, CETP, CHAF1A, COL1A1, CSF1, CSF1R, CTSF, DAPK3, DDX60, DNAJB9, EDN1, EP300, EVL, FLII, FLT1, FZD5, GRK2, GTF3C5, H4C13, HLA-DMA, HMGA2, HMGCS1, HMOX1, HSPD1, IFNA1, IFNE, IFNGR1, IL1B, IL1R1, IL7R, ITGAL, JAK2, KRT16, LACC1, LGALS9, LGR4, LIMD1, MAP2K6, MCOLN2, MEN1, MYL9, MYORG, NAIP, NEDD9, NIBAN2, NID1, NINJ1, NLRC4, NR4A1, PCSK9, PLXNA3, PRKCH, PRL, PTP4A3, PTPN22, PTPN6, RGCC, RHOG, ROR2, SAPCD2, STARD4, STAT1, TAF10, TBX4, TFRC, TNFAIP6, TNFSF13B, TXK, UCN, USP2, VPS72, WASHC1, ZC3H12A
Column: NIHMS2045162-supplement-Supplementary_Table_2.xls-GO_MSC-MEMvsMSC-KSHVMEM_Short-Unnamed_28

Genes (75): ACTG1, ADCY6, ALOX5AP, AMOTL1, ANGPT1, ASIC1, BDKRB1, CACNA1C, CCL26, CCN1, CCR7, CDC42EP2, CDH1, CEBPA, CFB, CITED2, CSRP2, CTSS, CUBN, CXCL1, CYBA, DAXX, DNAJB9, EZR, FHL3, FKBP8, FZD5, H4C15, HLA-DMA, HLA-F, IFNA1, IFNAR1, IL23A, IRAK3, KCNIP3, LEPR, LIG4, LIPC, MAP2K6, MICA, MYO18A, NAIP, NIBAN2, NID1, NLGN2, NLRC4, NR4A1, OXTR, PCSK6, PIK3R1, PRICKLE1, PTPN22, PTPRC, PXN, RAB27A, RASGRP1, RHOG, RPL39, SKI, SMARCD3, STAT1, STXBP4, TBC1D17, TLR1, TLR3, TNFAIP6, TNFSF13B, TNNT1, TNXB, TSPYL4, TWF2, UBE2O, WNT4, XKR6, ZYX
Column: NIHMS2045162-supplement-Supplementary_Table_2.xls-GO_MSC-MEMvsMSC-KSHVMEM_Short-Unnamed_29

Genes (78): ADARB1, AGAP1, AGTR1, APOE, AUTS2, B2M, BAK1, BCAR1, CASP1, CCR7, CD47, CEBPA, CENPF, CETP, CIT, COL11A1, CSF1, CSRP2, CTSS, CXCL5, DIAPH1, ERRFI1, FZD7, GIPC1, H3C11, HIP1R, IFNA1, IFNAR1, IL1R1, IL1R2, IRAK3, ITGA9, LDB3, LGR4, LIMK1, LMCD1, LRP1, LY96, MARK2, MPP2, MYL6, MYORG, NPC1, NPM3, NUMA1, OCIAD1, PCSK9, PF4V1, PGM5, PIK3R1, PKP2, PLEKHO1, PLXNA3, PPP1R9B, PRKACA, PTPN22, PTPN6, PTPRC, RAET1G, RASL11B, RPL39, SELENON, SERPINB9, SMARCA4, SOX9, STAR, STAT1, TCIRG1, TESK1, TLR3, TNFAIP1, TNFRSF4, TSPAN6, TXK, VAMP7, VCL, WNK4, ZBTB1
Column: NIHMS2045162-supplement-Supplementary_Table_2.xls-GO_MSC-MEMvsMSC-KSHVMEM_Short-Unnamed_30

Genes (77): ANKRD1, ANKRD6, ARHGEF18, CDH1, CDK2AP2, CEBPA, CHRDL1, CITED2, CXCL5, DAAM2, DMD, EFNB2, EMILIN1, EPHA2, FBN2, FLOT1, FZD5, GCH1, GP1BA, GPR183, H2BC7, H4C3, HFE, HMCN1, HMGB1, HMGCS1, HSD17B7, IDH1, IFI27, IFITM1, IL1B, IL23A, IL7R, INHA, ITGA3, ITGA9, KANK1, KAT5, KRT19, LACC1, LMOD1, LOXL4, LPXN, LY96, MALT1, MAP2K6, MASP2, MED22, MYH11, MYORG, NEURL1, NF2, NLRC3, NPR3, OCIAD1, PARVB, PGM5, PIP5KL1, PLA2G4A, PRKCE, PTPN22, PTPN6, PTPRC, RAET1G, SRF, SYNM, TAOK2, TF, TFRC, TLN1, TLR3, TMSB10, TNIP3, TRPM4, TSLP, TXK, XG
Column: NIHMS2045162-supplement-Supplementary_Table_2.xls-GO_MSC-MEMvsMSC-KSHVMEM_Short-Unnamed_31

Genes (73): ACTN3, ACTN4, ANO1, APOE, ARHGAP22, ARHGDIB, AXIN1, BCR, BIN1, CACNB1, CASP1, CASQ1, CCR7, CD46, CD9, CFB, CHADL, CIT, CSF1R, DDX60, DMD, EBPL, EHMT1, EPB41L2, FERMT3, FLII, FRMD4B, FUZ, FZD7, H4C12, H4C16, HIP1R, HLA-DPB1, HMGA1, HMGB1, HMGCR, HMOX1, HSD17B7, IL1B, IL23A, KITLG, LACC1, LEPR, LGALS9, LIG4, LPXN, LY96, MEF2D, MEGF8, MEN1, MICA, MX2, NIBAN2, NLGN1, NMI, NTF3, PARP14, PITX1, PTGER2, PTPRC, RHOD, RUVBL2, SELENON, TAF6, TF, TFRC, THBS1, TLR1, TNIP3, TSLP, UNC93B1, ZBED3, ZBTB1
Column: NIHMS2045162-supplement-Supplementary_Table_2.xls-GO_MSC-MEMvsMSC-KSHVMEM_Short-Unnamed_32

Genes (73): ABR, ACTN1, ADAMTS7, AGTR1, ANKRD1, B2M, BAIAP2, BAIAP2L2, CCDC78, CCL26, CCR7, CD177, CD47, CEBPA, CHAF1A, CIT, CNTNAP1, CREBBP, DAG1, DAPK3, DENND1B, DNM2, ERVFRD-1, GRK2, H2BC11, H2BC6, HERC6, HMGB1, HMGCR, IL23A, ILK, ITGA9, KCNJ8, LGALS9, MARK2, MCOLN2, MEGF8, MICAL3, MYBBP1A, MYH3, NLRC4, NMI, NPC1, NPPB, PARP14, PDGFD, PDGFRB, PHLDB1, PLA2G4A, PPP2CA, PRICKLE1, PSEN2, PTPN22, RANGRF, RASGRP1, SCARF1, SHLD2, SMARCD1, SSH2, STAR, SYNPO2L, TLR1, TMSB10, TNFRSF4, TNFSF13B, TSKU, TSPAN6, TXK, UBE2O, WDR1, WNT4, WNT5B, ZBTB1
Column: NIHMS2045162-supplement-Supplementary_Table_2.xls-GO_MSC-MEMvsMSC-KSHVMEM_Short-Unnamed_33

Genes (71): ABCA5, ADTRP, ANKRD1, APOE, ARAP1, BAK1, BIRC2, CACNA1C, CCL26, CD160, CD47, CENPT, CHRM3, COL11A2, CSF1, CSF1R, CYFIP2, DNAJB9, DNM2, EDN1, EPHA5, FLII, FZD7, GIT1, H4C15, HMGB1, HPRT1, HSD17B7, IL1B, IRAK3, JAK2, KLF4, KRT8, LACC1, LMNA, MCM2, MEF2D, MYH9, MYL6, MYOZ1, NEB, NEDD9, NF2, NUMA1, OBSL1, P2RX7, PHF2, PKP2, PPP1CA, PPP2CA, PRKCE, PRL, PTPN22, PTPN6, PTPRC, RAET1G, RASL11B, SCARF1, SOX11, SSH2, SYDE1, TAF6, TBC1D10A, TGFB1, THBD, TLR1, TLR3, TNFSF13B, TNNC1, TSPAN6, ZNF703
Column: NIHMS2045162-supplement-Supplementary_Table_2.xls-GO_MSC-MEMvsMSC-KSHVMEM_Short-Unnamed_34

Genes (68): ABCA5, ACTG1, AGTR1, ALOX5AP, BIRC2, BST1, BST2, CD47, CD55, CNTNAP1, COMP, CSRP1, CXCL5, CYFIP1, DAPK3, DDX60, DMD, EMILIN1, EVL, EZR, FES, FGF2, GBF1, H2BC6, H3C11, H3C4, H4C9, HMGB1, HMGCR, IL13RA1, IL1B, IL1R1, IL23A, IRAK3, KLF15, LDLR, LGALS9, LIG4, MTLN, MYORG, NAA60, NOTCH1, PDXP, PI16, PKP2, PLXND1, PPP1CA, PRKACA, PRKCE, PRL, PTGFR, PTK2B, PTPN22, PTPRC, SC5D, SCN3B, SPTBN1, SSH2, SSH3, TBC1D10B, TFRC, TGFB1, TLR3, TLR6, TNFAIP6, TSPAN6, TWF2, ZC3H3
Column: NIHMS2045162-supplement-Supplementary_Table_2.xls-GO_MSC-MEMvsMSC-KSHVMEM_Short-Unnamed_35

Genes (62): ABL1, ACTA1, BAIAP2, BCAR1, BIN1, CCL26, CCR7, CD47, CEBPA, CENPT, CIT, CNOT7, COL5A3, CSF1, CYP1B1, DDX60, DVL2, FBN2, FBXL15, GIT1, GTF3C5, H2BC7, H3C13, H4C5, HLA-DPB1, HLX, HMGB1, HMOX1, IFI16, IFIH1, IL1R1, IL23A, INO80E, ITGA8, KRT19, LGALS9, LGR4, LLGL1, MDK, MSN, MYL6, PKP2, PRKCE, PTPRC, RAET1G, SCARF1, SELENON, SHANK1, SLC9A1, SNTA1, SPTAN1, SPTBN1, SRF, STAB1, TAX1BP3, TLR3, TLR6, TNFRSF4, TNIP3, TSPAN6, UGCG, WNT4
Column: NIHMS2045162-supplement-Supplementary_Table_2.xls-GO_MSC-MEMvsMSC-KSHVMEM_Short-Unnamed_36

Genes (65): ACTN3, ANG, ARHGEF5, ATP2A1, AXIN1, BAIAP2, BMP2, CCN2, CITED2, CNOT7, CSF1, CSF1R, CTNNBIP1, DDX60, DEAF1, EFEMP2, EFNB2, ERBIN, FLNA, FPR1, GDF5, GSN, H1-10, HSPD1, IFIH1, IL1B, IL1R1, KCNN4, LARGE1, LDLR, LIPA, MAP1B, MAP2K6, MASP2, MINK1, NAA60, NLRC4, NRP1, PARP9, PDGFRB, PKP2, PLEC, PRKCE, PTPN22, PTPRC, RRP8, SIRT6, SLIT1, SMARCB1, SMTN, SOCS5, SPP1, SSH2, SYNPO, TESK1, TFRC, TGFB1, TGFB3, TLR3, TLR6, TNFRSF4, TRPM4, TWF2, TXK, VASN
Column: NIHMS2045162-supplement-Supplementary_Table_2.xls-GO_MSC-MEMvsMSC-KSHVMEM_Short-Unnamed_37

Genes (64): ABCA5, ACTN3, APC2, BMP6, BTN3A1, CAMK2A, CCR7, CD47, CDC42EP2, CREBBP, CXCL5, DDX60, ERBIN, FPR1, GJD3, GSN, H2BC15, H3C1, H3C12, H4C16, H4C5, HLA-DPB1, HLA-F, HLX, HSPD1, IFIH1, IL1R1, IL23A, IRAK3, ITGA11, KCNN4, KRT8, MASP2, MYOZ2, NAIP, NEB, NF2, NHERF1, NIBAN2, NR4A1, PARP9, PLXNA3, PTK2B, PTPRC, PXN, RAET1G, SELENON, SKI, SLIT1, SOCS5, SPEF1, SPP1, SPTBN1, SRC, SRF, STARD4, STK11, TFRC, TLR1, TMSB15B, TRPM2, TSPO, TXK, XG
Column: NIHMS2045162-supplement-Supplementary_Table_2.xls-GO_MSC-MEMvsMSC-KSHVMEM_Short-Unnamed_38

Genes (59): ACTN3, ANGPT1, ANKRD1, ARL8B, BAIAP2, BCR, BRF1, BRSK1, BTN3A1, CAMK2A, CASP1, CCR7, CD36, CDC42EP2, CENPF, CRIM1, CSRP1, CYP1B1, DAAM2, DIAPH1, ERBIN, EVL, GHRL, H1-4, H2BC11, H4C14, HLA-DPB1, HMGB1, HSPD1, IL1B, IL1R1, ITGB4, KLF5, LGALS9, LGR4, LIPC, LRP1, NEBL, NLRC4, P2RX4, PFN1, PICK1, PIK3R1, PLSCR1, PRICKLE1, PYCR1, RANGRF, RASGRP1, RNH1, RPS6KA3, SCUBE3, SIRT6, STARD4, SYNPO2L, TFRC, TLR3, TXK, ZFPM1, ZNF703
Column: NIHMS2045162-supplement-Supplementary_Table_2.xls-GO_MSC-MEMvsMSC-KSHVMEM_Short-Unnamed_39

Genes (62): ABCA1, ACTA1, ACTG1, ANGPT1, ARHGDIA, BAIAP2L2, BIN1, BMP8B, BTN3A1, CAMTA2, CAPG, CCN1, CD36, CDC42EP2, CDC50A, CNN2, DAAM2, DDX60, DIAPH3, FGF1, FZD7, GMIP, H3C1, H3C3, H4C13, HLA-F, HMGB1, HSPD1, IFITM1, IL1B, IL23A, INHBB, IRAK3, ITGA7, ITGA9, LGALS3, LIPC, MCM2, MTLN, MYL9, NHERF1, NIBAN2, NLRC4, NOTCH1, PDGFD, PLSCR1, PRKCH, PTPN6, RASGRP1, RPS6KA3, SCX, SERPINB9, SKI, SOX9, SPTBN4, SRF, SYNPO2L, TAOK2, TLR1, TNIP3, TRPV1, ZNF827
Column: NIHMS2045162-supplement-Supplementary_Table_2.xls-GO_MSC-MEMvsMSC-KSHVMEM_Short-Unnamed_40

Genes (59): ABL1, AGTR1, AKR1C2, ARHGDIB, ARHGEF11, BCL9L, BIN1, BRF1, CARD14, CCDC78, CD36, CD47, CFL1, CSF1R, CYFIP2, DAAM2, EFNB3, FBN1, FZD5, H1-0, H4C9, HIP1R, HMGB1, IRAK3, ITGB2, KLF5, LDLR, LGALS9, LIG4, MALT1, MAP2K6, MASP2, MELTF, MX1, MYH9, MYORG, NEDD9, NMI, PARP9, PDGFA, PDGFD, PICK1, PLD3, PLEC, PTPN6, RAD54L2, RPS6KA3, SLC25A21, SMARCA4, SRC, SYNPO2, TBXA2R, TLR3, TNNT1, TNXB, TPM2, TSPO, UNC13B, VAMP2
Column: NIHMS2045162-supplement-Supplementary_Table_2.xls-GO_MSC-MEMvsMSC-KSHVMEM_Short-Unnamed_41

Genes (57): ACTG1, ARHGEF10L, ARID1A, AXIN1, BIN1, BPI, BTN3A1, CCR7, CD36, CD46, CETP, CIT, COL16A1, CSF1R, CTNNA1, CYFIP2, DNM2, EDN1, EFNB3, GNA11, GNB2, GPAM, H2BC10, H3C13, H4C3, HMGB1, IL1B, IL23A, ITGA3, ITGA8, ITGB4, JAM2, LRP1, MYOZ2, NLRC4, PFN1, PKP2, PLEC, PML, PRKCE, RAET1G, RANGRF, RAP1GAP2, SCX, SELENON, SHLD2, SIRT2, SLC18A2, SRPK3, SSH1, TLR3, TMSB10, TNIP3, TNNC1, TSPAN6, UCN, VASN
Column: NIHMS2045162-supplement-Supplementary_Table_2.xls-GO_MSC-MEMvsMSC-KSHVMEM_Short-Unnamed_42

Genes (56): ADAMTS5, ARHGEF10L, ARHGEF5, BCL9L, BIRC2, CD47, CHMP1A, CHRNE, CITED2, CNTNAP1, DAAM2, DNM2, DSP, ERVFRD-1, FLII, FLNA, GP1BA, H1-10, H2BC13, H4C12, H4C13, HLA-DPB1, HMGCS1, IFI16, IL23A, IRAK3, LDB3, LGALS9, LIMS2, LOX, NEBL, NLRC4, P2RX7, PDGFRB, PLSCR1, PLXNA1, PRKCE, PTGER4, RASGRP1, RHOBTB2, SAMD1, SCN3B, SCN9A, SCRIB, SEMA6A, SHLD2, SOX11, SPTBN4, STK11, TCF21, TFRC, TGFB1I1, TNIP3, TXK, WNT4, ZC3H12A
Column: NIHMS2045162-supplement-Supplementary_Table_2.xls-GO_MSC-MEMvsMSC-KSHVMEM_Short-Unnamed_43

Genes (55): ADCY6, ANKRD1, BAD, BMP4, BRSK2, C9, CCL26, CD47, CD55, CHAF1A, CRIM1, CYBA, DNM2, DVL3, EGR2, ELMOD2, EPHA5, H2BC15, H3C10, HLA-DPB1, HMGB1, IFI16, IL1B, IL6ST, IRAK3, KIF26B, LAMA5, LEPR, LMOD1, LPXN, LY96, MAP6D1, MYL9, OXTR, PARP9, PDGFRB, PHPT1, PLEK, PLEKHG2, PLSCR1, PRKACA, PTGER4, RHOC, SELENON, SEMA6A, SIPA1, SLC9A1, SMARCD3, SRPK3, TESK1, TGFB1, TLR3, TWF2, XKR9, ZBTB7A
Column: NIHMS2045162-supplement-Supplementary_Table_2.xls-GO_MSC-MEMvsMSC-KSHVMEM_Short-Unnamed_44

Genes (53): ACTA1, ACTN3, ANKRD1, ARTN, ATP2C2, BCL2L1, BIN1, BLTP3B, BMP4, CDKN2B, CENPF, CITED2, CSF1, CUBN, CYFIP2, DDX60, DTX3L, FBN1, FLNC, GARNL3, GPAM, GRK2, H1-1, H4C14, IL1B, IL23A, INO80C, LIMD2, MAP4, MTLN, MYO1D, NEB, NF2, NPC1, P2RX7, PFN4, PLEK, PLSCR1, PTPN6, RAET1G, RGCC, SMARCA4, SMTN, SSH2, TCF21, TLE2, TLR1, TLR6, TNIP3, TRAF3IP2, TRIOBP, UGCG, ULK1
Column: NIHMS2045162-supplement-Supplementary_Table_2.xls-GO_MSC-MEMvsMSC-KSHVMEM_Short-Unnamed_45

Genes (49): APLN, ARHGEF5, BDKRB1, C1QTNF3, CASQ1, CD55, CDC42BPG, CTSL, DDX60, EGR2, EMILIN1, EVI5L, FCHSD1, GPER1, H2BC17, H3C3, H4C15, H4C3, HSD17B7, IFI44, IGFBP5, IL6ST, IRAK3, JAK2, KCNN4, LGALS9, NMI, PARP9, PKP2, PLEC, POLR3G, PTPN6, RAC2, RASGRP1, RHOC, RHOD, RHOG, RIGI, RPS6KA2, SCRIB, SLC10A7, SLC9A1, SNTA1, SPTBN1, SRF, TNNT1, TSPAN6, WASF2, ZNF703
Column: NIHMS2045162-supplement-Supplementary_Table_2.xls-GO_MSC-MEMvsMSC-KSHVMEM_Short-Unnamed_46

Genes (53): ACTA1, APC2, BAIAP2, BMP8A, CCL26, CIT, CXCL5, DNAJB9, EDN1, FABP5, FBLN5, FLNA, FLNC, GPAM, GSN, H1-0, H2AX, H4C11, H4C12, HLA-DMB, HMGB1, HMGCR, IFIH1, ILK, LDB3, LGALS9, MDK, MYH3, NLRC3, NMI, NTF3, NUPR1, PFN1, PLSCR1, POMC, PPP1R15A, PRELID1, PRKCE, PRR14, PTPN22, RAET1G, SHANK3, SOX11, SOX13, TLR3, TLR6, TMEM204, TRAF3IP2, TRAPPC12, WASF2, WDR1, WFS1, ZFPM1
Column: NIHMS2045162-supplement-Supplementary_Table_2.xls-GO_MSC-MEMvsMSC-KSHVMEM_Short-Unnamed_47

Genes (51): ABL1, AGER, ATP2A1, BIRC2, BTN3A2, CCN1, CCR7, CD47, CDC42EP2, CHAF1A, CHRNG, CSRP2, CYFIP2, CYP26B1, EDN1, ERBIN, GHRL, GNA11, H2BC10, H2BC8, H3C11, H3C2, HIF1A, HMGB1, HSPH1, IL23A, IRAK3, JAK2, LDLR, LMOD1, LRP5, MDK, MEF2D, MICAL1, MYADM, MYOZ1, NBN, NPC1, PIK3R1, PLEC, PTP4A3, PTPN6, RASGRP1, SCARF1, SRF, SSH2, SSH3, TBC1D3L, THY1, TNNC1, ZBED3
Column: NIHMS2045162-supplement-Supplementary_Table_2.xls-GO_MSC-MEMvsMSC-KSHVMEM_Short-Unnamed_48

Genes (51): BAIAP2L2, BIRC2, CACNA1C, CACNB4, CENPF, CNTN1, CNTNAP1, CSF1, DDX60L, DVL1, GP1BA, H1-5, H2BC13, HDGFL2, HLA-DMB, HSPD1, IL1B, IL6ST, LIPA, LMNA, MED15, MSH3, MYL9, MYOZ2, NCK1, NIBAN2, NLRC4, NMI, NUPR1, PICK1, PIH1D1, PIN1, PLSCR1, PRDM15, RAET1G, RGCC, RIMS4, SH2B2, SIPA1L3, SKI, SLC9A1, SPTAN1, SPTBN1, SSH3, STK11, STRA6, TLR1, TLR6, TMEM8B, WASF2, ZYX
Column: NIHMS2045162-supplement-Supplementary_Table_2.xls-GO_MSC-MEMvsMSC-KSHVMEM_Short-Unnamed_49

Genes (51): ACTG1, ASF1B, CAP2, CASQ1, CYFIP2, CYP26B1, DDX60, EFS, EMILIN1, H1-2, H3C10, H4C15, HLA-DPB1, HMGB1, HSPD1, HSPH1, IFI16, INF2, IRAK3, ITGA3, KCNJ8, KLF5, LIME1, MAPK10, MTSS2, MYL6, NBN, NEB, NEDD9, NEURL1, NLRC3, NMI, NOTCH1, PDE8B, PDGFRB, PDLIM1, PGM5, PI16, PLIN2, RAD51, RIMS1, RPS6KA3, SLC4A3, SPTAN1, TLR3, TLR6, TMEM59L, TNFRSF4, TNNT1, TRIM6, ZMPSTE24
Column: NIHMS2045162-supplement-Supplementary_Table_2.xls-GO_MSC-MEMvsMSC-KSHVMEM_Short-Unnamed_50

Genes (51): ABCA5, APLF, APOL3, BAIAP2, CD36, CELSR1, CENPI, COMP, CORO2B, CRYAB, DAAM2, DNM2, FZD9, H1-1, H3C8, HMGB1, IFIH1, INPP5D, ITGA7, LGALS9, LIG4, LMOD1, MECP2, MICAL1, MYOZ2, NCK1, NEB, PARP9, PDE2A, PDGFD, PDGFRB, PIK3CA, PMEPA1, PRKCE, RANGRF, RARA, RASGRP1, SH2B2, SPTBN4, SSH3, STAT1, STK25, SYDE1, TBC1D24, TGFB1, TLR3, TLR6, TRAPPC12, TRIOBP, TRPV1, ZYX
Column: NIHMS2045162-supplement-Supplementary_Table_2.xls-GO_MSC-MEMvsMSC-KSHVMEM_Short-Unnamed_51

Genes (48): ABCA9, ABL1, ACTN1, ARID1B, BIRC2, BOK, CCBE1, CCL26, CDC42EP2, CSF1R, CSRP2, CXCL5, EGR1, EIF2AK2, ERBIN, FKBP8, FPR1, H2BC17, H2BC7, H3C11, H3C6, HLA-F, HLX, HSPD1, IL1B, LRP5, MAP6D1, MSRB1, MYH3, NEB, NEURL1, PDLIM1, POLR3G, PPP1R13L, RAB27A, RHOJ, RIF1, SEMA6A, SPTAN1, TGFB1, THBS1, THY1, TLR6, TNFRSF4, TPM2, WDTC1, WNT4, ZFPM1
Column: NIHMS2045162-supplement-Supplementary_Table_2.xls-GO_MSC-MEMvsMSC-KSHVMEM_Short-Unnamed_52

Genes (46): ACP5, ACTN3, AGAP2, APLF, BIN1, BTN3A1, CASQ1, CBFB, CITED2, CORO2B, CTBP1, CYBA, FGF2, H2AX, H3C14, HHIP, IFIH1, IL23A, ITGA7, KCNJ12, LIN7B, MED15, MEF2D, PICK1, PIK3CA, PIK3R1, PRELID3B, PRNP, PTPN6, RAET1G, RANGRF, RFLNB, RHPN2, RYR1, SH3BP1, SLC9A1, SMARCB1, STK11, THBS3, TMSB15B, TNNC1, TRAF3IP2, TRPM4, UCN, WFDC3, WWP2
Column: NIHMS2045162-supplement-Supplementary_Table_2.xls-GO_MSC-MEMvsMSC-KSHVMEM_Short-Unnamed_53

Genes (46): AKT1, AMOTL2, ARHGEF5, BIRC2, CASQ1, CNOT7, CRTC1, CSF1, DSP, EGR1, ERBIN, EVL, GIPC1, GSN, H2BC3, H3C2, H4C16, HGS, HLA-F, HMGB1, HSPD1, IFI16, IL6ST, LAMA5, LGALS9, LRRC8A, MALT1, NLRC4, PDGFRB, PGM5, PLSCR4, PML, PPP1R9B, RAD51, RHPN1, RHPN2, RYR1, SERPINE1, SRC, SYNPO2L, TBC1D21, TFRC, TGFB1, THOC1, VAMP7, WFIKKN1
Column: NIHMS2045162-supplement-Supplementary_Table_2.xls-GO_MSC-MEMvsMSC-KSHVMEM_Short-Unnamed_54

Genes (50): ABCA6, ACTG1, ANLN, B2M, CACNB1, CAPG, CASQ1, CBFB, CENPI, CNTNAP1, CSF1R, DDR1, DMPK, EDN1, ELN, EMILIN1, EVL, GHRL, H1-5, H2BC11, H2BC14, H4C4, HLA-DPB1, HSPD1, IFI16, IL7R, INHA, IRAK3, LAMA5, LRRK1, MYOZ1, NEB, NFATC2, NGEF, NRP1, OXTR, PARVB, PHPT1, PLD3, PMAIP1, PRNP, RHPN1, RIPOR2, RPS6KA3, SNTA1, SORBS3, SRC, STAB2, TLR6, TMSB15B
Column: NIHMS2045162-supplement-Supplementary_Table_2.xls-GO_MSC-MEMvsMSC-KSHVMEM_Short-Unnamed_55

Genes (51): ABCA5, ACTA1, APC2, ASF1B, CD160, CD46, CHAF1B, COMP, CRYAB, DAAM2, DES, ELMOD2, EVL, FSCN1, H2BC7, H3C7, HSPD1, IGFBP5, IL23A, IL6ST, ILK, JAK2, KRT19, LZTS2, MALT1, MED16, MICAL2, MYL6, MYOZ1, NFATC1, NLRC4, P2RX5, PEX11G, PFN1, PIK3CA, PRICKLE1, RASGRP1, RGCC, RIF1, RPS6KA3, SENP7, SKI, SORBS3, TBC1D10C, THBS1, TMEM204, TMSB15B, TNIP3, WNT10B, WNT4, WWP2
Column: NIHMS2045162-supplement-Supplementary_Table_2.xls-GO_MSC-MEMvsMSC-KSHVMEM_Short-Unnamed_56

Genes (49): ARHGEF16, BIN1, CACNA1C, CBS, CD36, CDH4, CYFIP2, DES, DLG5, DTX3L, EVL, FBLN1, FGFR1, FLNA, FSCN1, H3C15, H3C8, HEYL, IL15RA, IL6ST, ILK, IRAK3, JAM2, KLF5, LMNA, MCM2, MICA, MRTFA, MX1, MYOZ2, NFATC2, P2RX5, PARP9, PEX11G, PITPNC1, PTPN6, RERE, RHPN1, RIGI, RPS6KA3, RYR1, SANBR, SMARCB1, TCF7, TESK1, TGFB1, TLR3, TLR6, VASP
Column: NIHMS2045162-supplement-Supplementary_Table_2.xls-GO_MSC-MEMvsMSC-KSHVMEM_Short-Unnamed_57

Genes (50): ARHGAP25, ATP2A1, CACNA1C, CAMK1, CAPG, CCN1, CD36, CD46, CDH4, EDN1, ELN, EP300, FLNA, FSCN2, GPER1, H2BC9, H3C6, H4C16, HFE, HLA-F, HLX, INPP5J, KDM6B, KRT8, LEPR, MICAL3, MYH3, MYO18A, NDUFAF4, NF2, NMI, OIP5, PDE4D, PIBF1, PIK3CA, PIK3CD, POLR3G, PPP1R35, PPP2R1A, RAET1G, RARA, SHLD2, SLC4A3, SPTBN5, SRC, TGFB1, THOC1, TLR3, TNIP3, WNT10B
Column: NIHMS2045162-supplement-Supplementary_Table_2.xls-GO_MSC-MEMvsMSC-KSHVMEM_Short-Unnamed_58

Genes (45): ACSL3, ACTN3, AHNAK, ARHGEF5, ARRB2, ASPN, B2M, CAPG, CD36, CD55, CENPW, CSF1, DDR1, DHX36, DVL1, FES, FLNA, FSCN2, H2BC11, H3C14, HCN3, HMGB1, IFIH1, IL15RA, LAMB2, LMOD1, MALT1, MYH9, MYOZ1, NLRP2, PARD3B, PARP9, PI16, PIN1, PTPRS, RASGRP1, RHOC, RPS6KA5, RUVBL2, RYR1, SERPINB9, SSH1, WAS, WASF2, ZNF175
Column: NIHMS2045162-supplement-Supplementary_Table_2.xls-GO_MSC-MEMvsMSC-KSHVMEM_Short-Unnamed_59

Genes (44): AIF1L, ARL8B, ARMC5, CD160, CHRNG, CNTNAP1, CSRP1, CSRP2, CYFIP2, DAPK3, EPX, ERBIN, H4C9, HEYL, IFI16, IRF2, ITGA3, JUP, KCNG1, LSM5, LTBP4, MDK, MED16, MTCL1, MYADM, NFATC2, PDE4D, PLSCR1, PTPRS, RAET1G, RBM38, SCN3B, SH2B2, SHLD2, SKI, SLC18A2, SPTBN4, SSH1, TRPM4, TSLP, TSPYL4, UBE2K, WAS, WNT4
Column: NIHMS2045162-supplement-Supplementary_Table_2.xls-GO_MSC-MEMvsMSC-KSHVMEM_Short-Unnamed_60

Genes (42): ACTA1, ACTN3, AIF1L, APOA1, CACNA1H, CD55, CRACR2B, DPF3, EDN1, EHD2, FUZ, H2BC14, H3C13, HSPD1, IL23A, ITGB3, JAK2, KLF5, KREMEN2, MALT1, MCM2, MSN, MYL9, NMI, P2RY2, PFN4, PLEK, PLEKHG2, SANBR, SHANK1, SLC9A1, SPTBN4, SSH1, SSH3, TESK1, TFRC, TGFB1, TNIP3, TRIM6, WASF2, WNT10B, ZC3H3
Column: NIHMS2045162-supplement-Supplementary_Table_2.xls-GO_MSC-MEMvsMSC-KSHVMEM_Short-Unnamed_61

Genes (38): ACTN3, BNIP3L, ELN, GLI2, GPSM1, H1-10, H3C7, HLA-DPB1, HMGB1, HOMER3, KRT19, LRP1, MKX, MSN, NF2, NFATC2, OIP5, P2RX1, PGM5, PLEK, PMEPA1, PNPLA8, PRDM16, RELL2, RPL39, RPS6KA3, SLC9A1, SORBS3, SOX9, SPTAN1, SPTBN2, SPTBN4, SRC, SYNPO2L, TLR6, TNFAIP1, TNNT1, TSLP
Column: NIHMS2045162-supplement-Supplementary_Table_2.xls-GO_MSC-MEMvsMSC-KSHVMEM_Short-Unnamed_62

Genes (35): ACTB, BDKRB1, BIRC2, BMP6, CALCOCO1, CASP4, CD36, CD9, CENPW, CORO7, EDN1, ELN, FBXL15, FKBP8, H2BC15, H3C15, HMGA1, IGF1R, ITGAL, LMOD1, LOC102723475, MRTFA, MSN, NEDD9, PLEC, PLEKHG2, RANGRF, RASGRP1, SCN3B, SCX, SERINC5, SERPINB7, SRF, SSH1, TRIAP1
Column: NIHMS2045162-supplement-Supplementary_Table_2.xls-GO_MSC-MEMvsMSC-KSHVMEM_Short-Unnamed_63

Genes (31): BCL9L, CD36, CDC42EP5, CDC45, CNN1, CORO2B, CXCL5, H2BC9, H4C9, HCN3, HDAC5, KRT8, MICA, MPP2, MYOZ2, PAX6, PDGFA, PDGFD, PLEKHA3, PLSCR1, POLR3G, PPP1R13L, SKI, SLC9A1, SPTBN4, SSH3, TBXA2R, TP53, TRIB1, TRIOBP, WNT4
Column: NIHMS2045162-supplement-Supplementary_Table_2.xls-GO_MSC-MEMvsMSC-KSHVMEM_Short-Unnamed_64

Genes (32): AJUBA, AXIN1, CHRM3, CSF1R, EHD1, ESYT3, FLNC, FLOT2, GDF5, GIPC1, GSN, H3C13, H4C14, HLA-F, IFIH1, IGFBP5, KCNJ12, NEBL, PDGFRB, PLEK, PLEKHG2, PPP1CA, PTPN6, RARA, RPTOR, SCN3B, SMTN, SPTAN1, TBK1, TF, TRIOBP, TRPV2
Column: NIHMS2045162-supplement-Supplementary_Table_2.xls-GO_MSC-MEMvsMSC-KSHVMEM_Short-Unnamed_65

Genes (32): ACTN4, ANO3, CASQ1, CSNK1G2, DNAJC3, EDN1, ELN, FGF1, GATAD2B, H1-10, H3C3, HMGB1, HSPD1, IL23A, KCNS2, LMNA, MYH1, MYH9, MYL9, NEB, NMI, PRKAR1B, RHOB, RIPOR2, SCRIB, SEMA7A, SKI, SLC4A2, SOD3, SYNPO2L, TRIOBP, ZMPSTE24
Column: NIHMS2045162-supplement-Supplementary_Table_2.xls-GO_MSC-MEMvsMSC-KSHVMEM_Short-Unnamed_66

Genes (33): AMOTL2, ANG, CD36, CELSR1, CSRP1, DMPK, EZR, FXYD1, GHRL, GJC2, H2BC15, HMGB1, IL23A, IL6ST, ILK, KDM6B, KMT2A, LDLRAD4, MED25, NEDD9, RPTOR, SCX, SERPINB9, SKI, SLC29A1, SPEF1, SPEG, THBS1, TMEM41B, TMSB15B, TNNT1, TOMM70, ZYX
Column: NIHMS2045162-supplement-Supplementary_Table_2.xls-GO_MSC-MEMvsMSC-KSHVMEM_Short-Unnamed_67

Genes (31): ABCG2, ACTA1, BCL9L, BIRC2, CDC45, CHD3, COMP, EPHB3, EVL, F2RL3, H1-0, IFI16, IFNGR1, ILK, KLF5, LDB3, MYH2, NEB, NLGN1, OAS3, PDGFA, RAP1GAP2, S100A1, SEMA7A, SH3BP1, SHANK1, SIPA1, SLC9A1, SRPK3, TRIOBP, UBE2K
Column: NIHMS2045162-supplement-Supplementary_Table_2.xls-GO_MSC-MEMvsMSC-KSHVMEM_Short-Unnamed_68

Genes (32): ACTN4, AEBP1, BAIAP2, BMP6, CERT1, DES, EZR, GALR2, H1-5, H2BC10, H4C14, HLA-F, IL23A, INPP5J, JAK2, KLF2, LMOD1, PI16, PLEC, RAB2B, RARA, RING1, SHANK3, SIPA1L3, SLC12A4, SPINT1, STAT1, SYNPO, TGFB1, TLN1, TMSB15B, TRIOBP
Column: NIHMS2045162-supplement-Supplementary_Table_2.xls-GO_MSC-MEMvsMSC-KSHVMEM_Short-Unnamed_69

Genes (30): AJUBA, ASPN, CACNA1C, CAPG, CORO2B, CSRP2, CYP26B1, DCTN1, EFEMP2, EVL, FCHSD1, FXYD3, H2BC13, H3C3, IL15, IL6ST, INSYN1, MYH3, P2RX7, PDE4D, RAP1GAP2, SCUBE3, SEMA3F, SHANK1, SMARCA4, SMARCD1, TLR6, TRPV1, WAS, ZBTB42
Column: NIHMS2045162-supplement-Supplementary_Table_2.xls-GO_MSC-MEMvsMSC-KSHVMEM_Short-Unnamed_70

Genes (30): ABCD3, ACTB, ADAMTS16, BAHD1, CASQ1, DHX36, EFEMP2, FCHSD1, GABRR2, H3C10, HHIP, HSPA2, INHBB, MAD2L2, MED25, MYOZ2, NTF3, PLEKHA4, RYR1, SCARF1, SH2B2, SLC12A4, SLC4A2, SLC9A1, STAT1, SYNPO, TAX1BP3, TCF21, VCAM1, WNT4
Column: NIHMS2045162-supplement-Supplementary_Table_2.xls-GO_MSC-MEMvsMSC-KSHVMEM_Short-Unnamed_71

Genes (29): ACTN1, BCL7C, CAPG, DSP, FCHSD1, GHRL, H1-0, H1-1, IFI16, IGFBP5, JUP, LOC102724560, LTBP4, MALT1, MPP7, MYH3, NEBL, NT5C3A, NUS1, PFN1, PGM5, PIAS4, POLR3G, SEMA3F, TCF21, TESK1, TNXB, TRPM4, UCN
Column: NIHMS2045162-supplement-Supplementary_Table_2.xls-GO_MSC-MEMvsMSC-KSHVMEM_Short-Unnamed_72

Genes (26): ADAMTS12, CACNA1H, CD46, CELSR1, CROT, ELN, FGF11, FZD2, GLI1, GRID1, H2BC10, H2BC6, ITGA8, JAK2, MYADM, MYL9, NID1, PFN1, RIPOR2, S1PR1, SLC9A1, TACC3, TP53, TRPM4, UCN, WNT4
Column: NIHMS2045162-supplement-Supplementary_Table_2.xls-GO_MSC-MEMvsMSC-KSHVMEM_Short-Unnamed_73

Genes (27): ACTN4, ATP6AP2, AXL, BAIAP2L2, BMP4, CA9, CFL1, CSRP1, DNMT1, DSP, FCHSD1, GCK, GRAMD1C, H2BC13, H2BC17, IFIH1, MYADM, MYOZ1, NF2, P2RX1, PRDM16, RIPOR2, SHANK1, TGFB1I1, TLR6, TRPV1, WNT5B
Column: NIHMS2045162-supplement-Supplementary_Table_2.xls-GO_MSC-MEMvsMSC-KSHVMEM_Short-Unnamed_74

Genes (28): APOL6, BAIAP2L2, BMP4, CDKN2A, CENPV, CNN1, DAAM2, EGR2, ERBIN, FBXL15, FHL1, GAS6, H3C10, IGFBP5, MYOZ1, NTRK2, P2RX7, PFN1, PHF8, POLR3G, SH3BP1, SSH1, SYNPO, SYNPO2, TESK1, TNNT1, TRIM46, VDR
Column: NIHMS2045162-supplement-Supplementary_Table_2.xls-GO_MSC-MEMvsMSC-KSHVMEM_Short-Unnamed_75

Genes (27): ARHGEF10L, CD55, CDC42BPG, CDKN2B, CENPA, EDN1, EGR2, FCHSD1, FERMT3, GABBR1, H1-1, HSPD1, IFIH1, KRT17, LDB3, LMNB2, LOC102723475, MAPK11, MYADM, NES, NF2, OXTR, PDLIM1, SPEG, SYNPO2, TP53, TRABD2A
Column: NIHMS2045162-supplement-Supplementary_Table_2.xls-GO_MSC-MEMvsMSC-KSHVMEM_Short-Unnamed_76

Genes (27): ACTA1, ACTN1, ARHGEF10L, ATP8A2, BAIAP2L2, CENPA, CHRD, CNN1, CNN2, DSP, EIF2AK2, ERBIN, GDF5, GPER1, H2AX, IGFBP6, LMOD1, MICAL2, PKD1, PLEC, PTGER4, RPS6KA3, SHANK3, SPHK2, SPTBN4, SSH1, TP53
Column: NIHMS2045162-supplement-Supplementary_Table_2.xls-GO_MSC-MEMvsMSC-KSHVMEM_Short-Unnamed_77

Genes (28): CASP4, CASQ1, CHRM3, FHL1, FLNA, GSC, H2BC17, HJURP, KDM6B, LMNA, MISP, NAA60, NOG, NTF3, PLEC, PLEKHG2, PRICKLE1, PRNP, PTGER4, RADIL, RASL10B, RHOC, RHOD, SKI, TRIM46, TRPV2, TSLP, VPS54
Column: NIHMS2045162-supplement-Supplementary_Table_2.xls-GO_MSC-MEMvsMSC-KSHVMEM_Short-Unnamed_78

Paper: PMC12068558 (part 5 of 19)
